Paper: PMC6226082
Source: Rummagene, which extracts columns of genes from supplementary tables. Genes are given as human symbols even where the study used another organism, and not in the table's order.

Column: 10-1055-s-0043-108192.nxml--Unnamed_0
Caption: Results indicate there was no increase in mean amplitude ( **Table 2**)  Table 2 Mean±SD of mean amplitude (μV) during scrimmagingScrumBFEOGMIOESMGRARF
Genes (5): STS, MGAM, CFB, BMP6, PPP1R3A
